Gene lists read by software from the paper's tables and supplementary files (Rummagene). Names were converted to human gene symbols, whatever the organism studied; row order is not kept.

Genes (29): LAMB4, PCDHB9, PCDHGB6, PCDHB2, PCDHB6, ITGAM, PCDHGA11, CDHR3, CDH8, PCDHB7, COL5A3, PCDHB11, PCDH15, PCDHGA2, FNDC11, PCDHA2, COL11A2, PCDH12, JCAD, PCDHB15, PCDHB5, COL28A1, CDHR5, PCDHGB1, ITGB7, COL9A3, PCDHA10, PCDHGA1, PCDHB10
Column: 41598_2024_Article_64733.nxml-Table_1-a

Paper: PMC11208511
